Paper: PMC7472890
Source: Rummagene, which extracts columns of genes from supplementary tables. Genes are given as human symbols even where the study used another organism, and not in the table's order.

Column: fgene-11-00989.nxml--Gene_symbol
Caption: OSM, ANGPTL3, and NR2F2. All the 9 genes are high-risk genes, as shown in **Table 1**  Coefficients and multivariable Cox model results for immune related genes in esophageal cancerHSPA6CACYBPDKK1EGFFGF19GASTOSMANGPTL3NR2F2
Genes (9): ANGPTL3, CACYBP, DKK1, EGF, FGF19, GAST, HSPA6, NR2F2, OSM
